Gene lists read by software from the paper's tables and supplementary files (Rummagene). Names were converted to human gene symbols, whatever the organism studied; row order is not kept.

Genes (6): ENPP2, QSOX1, LAMC2, HPGD, CTNND1, ETFA
Column: mmc6.docx-0-Protein

Paper: PMC13644515
